Gene lists read by software from the paper's tables and supplementary files (Rummagene). Names were converted to human gene symbols, whatever the organism studied; row order is not kept.

Genes (7): CCR6, JAK2, IL23A, SMAD3, TYK2, STAT3, RORC
Column: jjy099_suppl_supplement.docx-0-Differentially_expressed_gene_by_RNA_seq
Caption: in CD versus normal healthy controls [CD—N, corrected p ≤ 0.05, reported in the **Supplementary Table S2**]  Click here for additional data file

Paper: PMC6225973
